Gene lists read by software from the paper's tables and supplementary files (Rummagene). Names were converted to human gene symbols, whatever the organism studied; row order is not kept.

Genes (950): AAR2 AASDHPPT ABCB10 ABHD17B ABHD17C ABRAXAS2 ACBD3 ACLY ACTR1A ACTR5 ACTR8 ACVR2A ADAM10 ADNP2 ADSS2 AGFG1 AGK AGL AHCTF1 AIFM1 AIRIM AKAP10 AKT1 ALG13 ALG9 ALKBH4 AMOTL2 ANAPC7 ANGEL2 ANKLE2 ANKMY2 ANKRD50 API5 APPBP2 APPL1 AQR ARB2A ARCN1 ARF6 ARFGAP2 ARFGAP3 ARID2 ARID4A ARID4B ARK2N ARMC1 ARMC8 ARMH3 ARPIN ASB7 ASB8 ASH2L ATE1 ATF2 ATF6 ATF7IP ATP2C1 ATP6V0A2 ATXN10 B4GALT3 BAG5 BAG6 BANP BAZ1B BCDIN3D BCLAF1 BCLAF3 BFAR BICD1 BIVM BLMH BLOC1S6 BMI1 BMPR1A BMS1 BNIP3L BPNT2 BRAP BRD8 BRD9 BRWD1 BTAF1 BTBD7 BYSL C10orf88 C17orf100 C19orf12 C2orf69 C5orf22 C5orf24 C6orf47 CAB39 CAND1 CANT1 CAPN1 CAPN7 CAPRIN1 CARF CASC3 CASK CCDC117 CCDC177 CCNG2 CCNK CCNT1 CCNT2 CCNYL1 CCP110 CDC42EP3 CDH2 CDV3 CEP41 CEP85 CEP85L CEP97 CERS6 CGGBP1 CHD4 CHD9 CHML CHTF8 CHUK CIAO1 CIDEB CKAP4 CLASP2 CLCN3 CLINT1 CLPTM1L CLPX CNEP1R1 CNOT1 CNOT2 CNOT6 CNOT6L COG3 COPB2 COPG2 COPS7B COX15 COX18 CPSF6 CRCP CREB1 CREBZF CRK CRKL CSDE1 CSGALNACT2 CSNK1A1 CSNK1G1 CSNK1G3 CSNK2A1 CSTF1 CSTF2 CSTF2T CTCF CTPS1 CTR9 CTTNBP2NL CUL1 CUL2 CUL4A CUL4B CUL5 DAXX DAZAP1 DCAF1 DCAF10 DCAF12 DCAF17 DCAF7 DCAKD DCP1B DCP2 DCTN4 DCTN5 DDB1 DDX19A DDX19B DDX21 DDX23 DDX3X DDX46 DDX6 DEDD DERL1 DHX29 DHX35 DHX36 DHX57 DHX8 DIS3 DLST DNAAF10 DNAJC18 DNM1L DOLPP1 DPYSL4 DYM EDC3 EDRF1 EFTUD2 EI24 EIF2AK1 EIF2AK3 EIF2B1 EIF2S3 EIF3A EIF3B EIF4E2 EIF4H ELAC2 ELAVL4 ELF2 ELOA ELP3 EML4 EPC1 EPC2 EPRS1 ERCC4 ERCC5 ESCO1 ESS2 ETNK1 EXD2 EXO5 EXOC2 EXOC4 EXOSC2 EXT2 EYA3 FAABTP FAF1 FAF2 FAM220A FAM53C FAM91A1 FAN1 FBH1 FBXO21 FBXO28 FBXO3 FBXO38 FCHO2 FCHSD2 FEM1B FHL1 FKTN FLVCR1 FNDC3A FNIP1 FOCAD FRS2 FSCN1 FTSJ1 FUBP1 FYTTD1 G3BP2 GALNT2 GANAB GARS1 GDAP1 GDAP2 GEMIN4 GEMIN5 GFPT1 GGNBP2 GID4 GLE1 GMPPB GNPNAT1 GOLGA5 GOLM1 GOLM2 GOLPH3 GORASP2 GOSR1 GPD2 GPN1 GRB2 GRPEL2 GRWD1 GSPT1 GTF2H3 GTF2I GTF3C4 GUF1 HARS2 HCFC2 HDAC6 HDLBP HDX HEATR6 HECTD2 HERC4 HERPUD2 HIF1A HIF1AN HINFP HINT3 HLTF HMG20A HMGXB4 HNRNPH2 HNRNPUL1 HP1BP3 HPS3 HSDL1 HSPA4 IARS1 IBTK IDE IFT38 ILF3 IMMT ING1 INPP5K INTS15 INTS4 INTS5 INTS6 INTS9 IPO7 IPO9 IREB2 ISG20L2 IST1 IWS1 JADE1 JRKL KAT7 KATNAL1 KBTBD2 KBTBD4 KBTBD6 KBTBD7 KCTD20 KCTD5 KDM3B KDM5A KDM5B KHDRBS1 KIAA0586 KIAA1191 KIF2A KIFAP3 KLHL12 KLHL15 KLHL20 KLHL22 KLHL28 KMT5A KMT5B KPNA1 KPNA3 KPNA4 KPNB1 KRAS LARP4 LARS1 LEMD2 LEMD3 LEO1 LGALSL LIG3 LIN54 LMBR1 LNPK LONRF1 LRCH3 LRP6 LRPPRC LRRC41 LRRC59 LTN1 MACIR MACO1 MAEA MAGED1 MAGEE2 MAGEF1 MAP3K2 MAP3K7 MAP4K3 MAP4K5 MAPK14 MAPKAPK5 MARK3 MAX MBTPS2 MDM2 MEAK7 MED14 MED23 MED25 MED9 METAP1 METTL13 MEX3C MICU1 MKRN1 MKRN2 MLH3 MLLT10 MOB1B MOCS3 MORC3 MRFAP1L1 MRPS27 MSL2 MTA1 MTDH MTHFSD MTMR1 MTMR2 MTNAP1 MTPN MTRFR MUL1 NAA35 NAA40 NADK NAT10 NBAS NBR1 NCBP1 NCBP2 NCBP3 NCOA5 NEK1 NEK4 NELFA NFXL1 NFYC NIPSNAP1 NKRF NLE1 NLN NMT2 NOC2L NOL8 NPAT NPLOC4 NRBP1 NRF1 NT5C2 NUB1 NUDT10 NUFIP1 NUFIP2 NUP133 NUP153 NUP155 NUP188 NUP50 NUP58 NUP62 NUP98 NUS1 OCRL OGFOD1 OPHN1 ORC2 OS9 OSBPL11 OXSR1 PABPC4 PAFAH1B2 PAK2 PALB2 PAN3 PANK1 PANK3 PANX1 PAPOLG PAPSS1 PAQR3 PARG PARP16 PASK PATZ1 PBRM1 PCBP1 PCDHB15 PCDHB5 PCIF1 PCM1 PCMTD2 PDCD6IP PDCD7 PDHA1 PDIK1L PDS5A PDS5B PDSS2 PELO PEX1 PEX13 PFKFB4 PGAP1 PHC2 PHF20L1 PHF3 PHF8 PHKB PHTF2 PIAS1 PIAS2 PICALM PIGM PIK3C3 PIK3CA PIP5K1A PJA1 PKNOX1 PLAA PLEKHA8 POFUT1 POLDIP3 POLR1B POLR2D POLR3B POLR3C POLR3D PPME1 PPP1R15B PPP1R8 PPP2R1A PPP2R2D PPP2R5E PPP4R3A PPP6R3 PRCC PRKAA1 PRKAB1 PRKAB2 PRKAR2A PRKCI PRKDC PRP4K PRPF4 PRPSAP1 PRUNE1 PSMD1 PSMD11 PSMD2 PSMD3 PSMD5 PSME4 PSMF1 PSPC1 PTEN PTK2 PTPN21 PTPN9 PURG PWWP2A PYGO1 R3HCC1L RAB14 RAB3GAP2 RAD17 RAD23B RAD50 RAE1 RAF1 RANBP6 RBAK RBBP5 RBL2 RBM10 RBM14 RBM15 RBM18 RBM22 RBM23 RBM26 RBM27 RBM4B RBMXL1 RCOR1 RCOR3 RDH11 REPS1 RESF1 REXO4 RFC1 RIC8A RIC8B RICTOR RIF1 RIMOC1 RLIM RNF121 RNF145 RNF146 RNF169 RNF185 RNF20 RNF34 RNF41 RNGTT RNMT RNPEP RNPS1 RPE RPGRIP1L RPIA RPRD1B RPS6KB1 RPS6KC1 RPUSD4 RRAGC RRN3 RSBN1L RSF1 RSPRY1 RTL8B RUFY3 RXRB SAR1A SCAF8 SCAMP1 SCARB2 SCFD2 SCO1 SCYL2 SCYL3 SEC23B SEC23IP SEC24A SEC61A1 SEC63 SECISBP2 SENP6 SENP7 SERAC1 SESTD1 SETDB1 SF3B2 SF3B3 SF3B4 SFMBT1 SFXN1 SGTA SH3GL1 SHOC2 SHPRH SIN3A SKIC3 SLAIN2 SLBP SLC16A14 SLC17A5 SLC25A36 SLC25A46 SLC30A5 SLC35A3 SLC38A2 SLC39A6 SLC39A7 SLC39A9 SLC6A15 SLC71A1 SLC7A6OS SLF2 SMAD1 SMAD2 SMAP1 SMARCAL1 SMARCD1 SMCHD1 SMG8 SMU1 SNAPC3 SND1 SNIP1 SNRNP200 SNX12 SOS2 SP4 SPAG9 SPATS2 SPOP SPRING1 SPTY2D1 SRPK1 STAM STAM2 STARD7 STAU2 STIP1 STRBP STRN3 STT3A SUDS3 SUPT20H TAB2 TADA1 TAF2 TANGO6 TASOR TBC1D22B TBC1D23 TBC1D5 TBCD TBCEL TBCK TBL1XR1 TBP TCF4 TERF2IP TFCP2 TFG TFIP11 THRAP3 THUMPD1 TIAL1 TLK2 TM9SF3 TMEM169 TMEM170B TMEM184C TMEM192 TMEM209 TMEM248 TMF1 TMOD3 TMUB2 TNKS2 TNPO3 TOMM20 TOMM70 TOP1 TOPBP1 TOPORS TOR1A TOX4 TPP2 TRAF7 TRAPPC11 TRAPPC8 TRIM27 TRIP12 TRPC4AP TSEN2 TSPAN5 TSR1 TSTD2 TTC19 TTC21B TTC39C TTC4 TTF1 TTI1 TUBGCP2 TUBGCP3 TUFT1 TUT4 TUT7 TWNK TXLNG TXNDC16 TXNRD1 TYW1 TYW2 U2AF2 U2SURP UAP1 UBA5 UBA6 UBE2G1 UBE2G2 UBE2H UBE2J1 UBE2R2 UBE3A UBE3C UBFD1 UBIAD1 UBR7 UBTD2 UBXN2B UCK2 UGCG UPRT URB2 USP10 USP13 USP33 USP37 USP38 USP4 USP47 UTP14A UTP14C UTP23 UTP25 VARS1 VCF1 VCP VEZT VGLL4 VIPAS39 VKORC1L1 VMA12 VMA22 VPS16 VPS26C VPS33A VPS33B VPS35 VPS37A VPS45 VPS4A VPS52 VPS8 WAPL WASHC5 WBP11 WBP1L WDFY1 WDR11 WDR26 WDR3 WDR33 WDR35 WDR36 WDR47 WDR48 WDR5 WDR6 WDR77 XAB2 XPNPEP1 XPO4 XPO5 XXYLT1 YKT6 YME1L1 YOD1 YTHDC1 YTHDF2 YTHDF3 YY1 ZBED4 ZBTB11 ZBTB2 ZBTB21 ZBTB22 ZBTB26 ZBTB35 ZBTB39 ZBTB8A ZBTB9 ZC3H14 ZC3H7A ZC4H2 ZCCHC8 ZDHHC17 ZDHHC3 ZFAND5 ZFP1 ZFP28 ZFP30 ZFP62 ZFP82 ZFP90 ZFP91 ZFR ZHX1 ZKSCAN2 ZKSCAN4 ZKSCAN5 ZKSCAN8 ZMYM2 ZMYM4 ZNF12 ZNF134 ZNF136 ZNF146 ZNF148 ZNF160 ZNF17 ZNF175 ZNF18 ZNF182 ZNF189 ZNF197 ZNF2 ZNF207 ZNF211 ZNF212 ZNF229 ZNF25 ZNF264 ZNF274 ZNF280D ZNF281 ZNF304 ZNF33A ZNF33B ZNF346 ZNF347 ZNF41 ZNF426 ZNF430 ZNF436 ZNF44 ZNF440 ZNF45 ZNF451 ZNF473 ZNF48 ZNF496 ZNF506 ZNF507 ZNF510 ZNF512 ZNF518B ZNF527 ZNF529 ZNF549 ZNF558 ZNF568 ZNF594 ZNF595 ZNF615 ZNF616 ZNF655 ZNF699 ZNF71 ZNF711 ZNF737 ZNF770 ZNF773 ZNF776 ZNF780A ZNF79 ZNF84 ZPR1 ZSCAN12 ZSCAN2 ZSCAN21 ZSCAN23 ZSWIM3 ZSWIM5 ZZZ3
Column: 12264_2021_770_MOESM4_ESM.xls-Top-only-Unnamed_1
Caption: Supplementary file 4 (XLS 4802 KB)

Genes (1388): AARS2 ABCA3 ABCC1 ABCF1 ABCF2 ABHD2 ABI2 ABL1 ABL2 ACACA ACAD8 ACOX1 ACOX3 ACVR1 ACVR1B ADAM19 ADAR ADAT1 ADCY6 ADD1 ADD2 ADGRB3 ADGRL1 ADGRL3 ADNP ADO AFAP1 AFF4 AFTPH AGO2 AGO4 AGPAT1 AGRN AGTPBP1 AHDC1 AKAP1 AKAP13 AKAP17A AKAP8 AKAP9 ALKBH5 ALKBH8 AMBRA1 AMER1 AMER3 AMMECR1L AMOTL1 ANAPC1 ANK2 ANK3 ANKFY1 ANKIB1 ANKRD11 ANKRD12 ANKRD13B ANKRD13C ANKRD17 ANKRD27 ANKRD28 ANKS1A AP1B1 AP1G1 AP1M1 AP2A2 AP2B1 AP3D1 AP5Z1 APBA2 APC2 AREL1 ARFGAP1 ARFGEF1 ARHGAP1 ARHGAP21 ARHGAP35 ARHGAP39 ARHGEF11 ARHGEF12 ARHGEF18 ARHGEF2 ARHGEF7 ARID1A ARID1B ARIH1 ARIH2 ARK2C ARL10 ARMH4 ARSB ASAP1 ASAP2 ASH1L ASIC1 ASTN1 ASXL1 ASXL3 ATCAY ATF6B ATG14 ATG16L1 ATMIN ATN1 ATP13A1 ATP13A3 ATP8A2 ATP9A ATRN ATRX ATXN2 ATXN2L ATXN7 ATXN7L1 AVL9 AXIN1 AXIN2 B3GALT1 B4GALT5 BAHD1 BASP1 BAZ2A BBS1 BCL2L1 BCL7A BCL9 BCL9L BCOR BCORL1 BCR BDP1 BICD2 BICRA BICRAL BIRC6 BLTP1 BLTP2 BMPR2 BOD1L1 BPTF BRAF BRCC3 BRD1 BRD10 BRD2 BRD3 BRD4 BRF1 BRPF1 BRPF3 BRSK2 BSDC1 BTN2A1 BTRC C19orf44 C2CD3 C2CD5 C3orf70 C6orf89 CABIN1 CABLES2 CACNA1B CACNA1E CACTIN CADM4 CAMSAP1 CAMSAP2 CAND2 CAPN5 CARM1 CASP2 CASTOR2 CBFA2T2 CBL CBLL1 CBX4 CCAR2 CCDC120 CCDC137 CCDC186 CCDC43 CCDC6 CCDC93 CCDC97 CCSAP CCSER2 CD200 CDC42BPB CDK11A CDK12 CDK13 CDK19 CDK5R1 CDRT4 CELF1 CELF2 CELF3 CELF5 CELF6 CELSR2 CELSR3 CEP104 CEP170 CEP350 CEP68 CHAMP1 CHD2 CHD3 CHD6 CHD8 CHERP CHFR CHMP7 CIC CILK1 CIPC CIZ1 CKAP5 CLASP1 CLCN4 CLCN6 CLEC16A CLIP1 CLIP2 CLIP3 CLPB CLVS1 CMIP CMTM1 CMTR1 CNNM2 CNNM4 CNOT3 CNOT4 COA7 COG8 COLGALT1 COPA COPG1 CORO2B COX10 CPEB4 CPLANE1 CPSF7 CRACD CRAMP1 CREBBP CRTC3 CS CSK CSNK1D CSNK1E CSNK2A2 CSRNP2 CTBP1 CTC1 CTDP1 CTIF CTNND2 CUL7 CYB5D1 DAGLB DAPK1 DCAF5 DCLK1 DCP1A DCUN1D3 DDHD1 DDI2 DDX17 DDX42 DENND4A DENND5B DEPDC5 DFFB DGCR2 DGCR8 DGKD DGKI DHX16 DHX30 DHX33 DHX34 DHX37 DHX38 DIAPH1 DICER1 DIDO1 DIP2A DIP2B DIP2C DIRAS1 DIS3L2 DISP2 DIXDC1 DLG3 DLG5 DLGAP4 DMXL2 DNAAF9 DNAJB5 DNAJC11 DNAJC13 DNAJC14 DNMT1 DOCK4 DOP1A DOP1B DPH1 DPYSL2 DROSHA DSTYK DTX1 DTX3 DTX4 DUSP18 DVL3 DYNC1H1 DYRK1A DYRK2 EAF1 EARS2 EDC4 EDEM1 EDEM3 EFNA3 EFR3B EGLN1 EHBP1 EHMT1 EHMT2 EIF2AK4 EIF2B5 EIF4ENIF1 EIF4G1 EIF4G3 ELAVL3 ELFN2 ELL ELOVL6 ELP1 EMC1 EMSY ENOX1 EP300 EP400 EPG5 EPM2AIP1 EPS15L1 ERC1 ERCC3 ERCC6 ERCC6L2 ERGIC1 ERRFI1 ETV3 EXOC6B EXOC7 EXOC8 EXTL3 FAM110B FAM117B FAM120B FAM131B FAM13A FAM13B FAM161B FAM168A FAM168B FAM171A1 FAM193A FAM20B FAM222B FAM8A1 FASN FAXC FBRS FBRSL1 FBXL14 FBXL20 FBXO11 FBXO42 FBXO45 FBXO46 FBXW11 FBXW2 FEM1A FGD1 FGD4 FHIP1B FHIP2A FHOD3 FKBP15 FLII FNIP2 FOXJ2 FOXJ3 FOXK1 FOXK2 FOXO3 FOXRED2 FRMD4A FTO FXR2 FXYD6 FZR1 G6PD GABRA3 GABRB3 GABRG3 GAK GAPVD1 GARRE1 GATAD2B GBF1 GCC1 GCN1 GDI1 GGA1 GGA3 GID8 GIGYF2 GIT2 GLG1 GLYR1 GMEB1 GMEB2 GNA11 GNAO1 GNAQ GNB1 GNB4 GNE GNL1 GNPTAB GOLGA2 GOLGA3 GON4L GOPC GPAT4 GPATCH1 GPATCH2L GPATCH8 GPHN GPR107 GPR161 GPR173 GPRASP3 GRAMD4 GRB10 GRIK5 GRIP1 GRK3 GRK5 GRM5 GSDME GSE1 GSK3B GTF2A1 GTF2F1 GTF2IRD1 GTF3C1 GTF3C2 GTPBP1 GTPBP2 GTPBP3 GVQW3 GZF1 HAPSTR1 HCFC1 HDAC4 HEATR5B HECA HECTD1 HECTD3 HECTD4 HECW1 HECW2 HELZ HERC1 HERC2 HERC3 HGS HGSNAT HIP1 HIPK3 HIRA HIVEP1 HK1 HLCS HMGXB3 HNRNPUL2 HOOK3 HPS4 HS6ST1 HTT HUWE1 ICA1L ICE1 IFT140 IFT172 IGF1R IGF2R IGHMBP2 IKZF4 IL17RD INO80 INPP4A INPP5E INPP5F INSR INTS1 INTS3 IP6K1 IQCE IRF2BP2 IRF2BPL IRGQ IRS1 ITPKC JAKMIP2 JARID2 JMJD1C JMY JOSD1 JRK KANSL1 KANSL3 KAT14 KAT6A KAT6B KATNIP KCNA3 KCNA6 KCNQ2 KCTD10 KCTD7 KDM1B KDM2A KDM2B KDM4A KDM4B KDM5C KDM6A KDM6B KHDC4 KHSRP KIAA0232 KIAA0408 KIAA0753 KIAA1549 KIAA1549L KIDINS220 KIF1B KIF21A KIF21B KIF3B KIF3C KLF11 KLF3 KLF7 KLF8 KLHDC10 KLHL11 KLHL18 KLHL26 KLHL27 KLHL36 KLHL42 KMT2A KMT2C KMT2D KMT2E KPNA6 KSR1 L1CAM L2HGDH L3MBTL2 LARP1 LARP4B LASP1 LATS1 LCLAT1 LDB1 LETM1 LETMD1 LHFPL4 LONP2 LPGAT1 LPIN2 LRIG2 LRP8 LRRC20 LRRC37B LRRC47 LRRFIP1 LRRTM2 LSG1 LSM14B LZTR1 MACF1 MAGI2 MAGI3 MANEAL MAP1B MAP1S MAP2 MAP3K13 MAP3K3 MAP3K4 MAPK7 MAPKBP1 MAPRE2 MAPT MARCHF4 MARCHF6 MARK1 MARK2 MARK4 MARS2 MAST2 MAU2 MBD1 MBD5 MBTPS1 MCM3AP MECP2 MED1 MED12 MED13 MED13L MED15 MED24 MED26 MEGF8 MEGF9 MEN1 MFHAS1 MFN2 MGA MGAT3 MGAT5 MGRN1 MIA3 MICAL3 MIDEAS MIDN MIEF1 MIER2 MLLT1 MLXIP MMP16 MMS19 MNT MOB3A MOGS MON1B MON2 MORC2 MPRIP MRTFA MSL1 MSMP MTCL3 MTF1 MTG2 MTHFD1L MTHFR MTMR12 MTMR3 MTMR4 MTMR9 MTOR MTSS1 MTUS2 MVB12B MXD1 MYH10 MYO18A MYO9A MYSM1 MYT1L N4BP1 NAA25 NAA30 NAIF1 NALF1 NAV1 NAV3 NAXD NBEA NBPF1 NCAM1 NCAN NCK2 NCKAP5L NCLN NCOA1 NCOA2 NCOA3 NCOA6 NCOR1 NDST1 NDST2 NEDD4L NEU3 NEURL4 NEXMIF NF1 NF2 NFRKB NFX1 NHSL3 NIN NIPBL NLGN2 NLGN3 NMNAT2 NNT NOL4 NOL4L NOL6 NOL9 NOLC1 NOM1 NOP14 NOP2 NOP9 NOVA2 NPEPPS NPR2 NR2C2 NRDE2 NRXN1 NSD1 NSD3 NSG2 NSMAF NSUN2 NTRK3 NUDT3 NUMA1 NUMB NUP214 NXF1 NYAP1 NYAP2 OGA OGT ORMDL3 OSBP OTUD1 OTUD4 PACS1 PAFAH1B1 PAK5 PANK4 PARP6 PATL1 PCDHA2 PCDHA4 PCDHB10 PCDHB12 PCDHB14 PCDHB16 PCDHB2 PCDHB3 PCDHB6 PCDHGA2 PCF11 PCGF3 PCNX1 PCNX3 PCSK7 PCYOX1 PCYT1B PDCD11 PDE12 PDE4D PDE4DIP PDP2 PDPK1 PDXDC1 PDZD8 PELP1 PEX26 PEX5 PFAS PGS1 PHACTR4 PHAX PHC1 PHC3 PHF12 PHF13 PHF2 PHF20 PHF21A PHKA2 PHRF1 PI4KB PIAS4 PIGG PIK3C2B PIK3CD PIK3R2 PIKFYVE PIP4K2B PLCG1 PLCL2 PLEKHA5 PLEKHM3 PLPP6 PLXNA1 PLXNA2 PLXNA3 PML PMS2 PNMA1 POFUT4 POGK POGZ POLG POLR1A POLR3A POLR3E POM121 POM121C POMK PPIL2 PPM1F PPP1R10 PPP1R12A PPP1R9A PPP2R5D PPP6R2 PPRC1 PRDM10 PRDM2 PRDM4 PREP PRKAR2B PROSER1 PRPF40B PRPF8 PRR12 PRR14L PRR3 PRRC2A PRRC2B PRRG3 PTGFRN PTGIS PTPN1 PTPN23 PTPRD PTPRF PTPRS PUM1 PUM2 PVR PWWP3A PXMP4 PYGB PYGO2 QRICH1 R3HDM2 RAB11B RAB2B RAB35 RAB39B RAB3D RAB9B RABEP1 RABGAP1L RABGEF1 RAD54L2 RAI1 RALGAPA1 RALGAPA2 RALGAPB RALGDS RALGPS1 RANBP10 RANBP2 RANBP3 RANBP9 RAPGEF1 RAPGEF2 RAPH1 RASA1 RASAL2 RBFOX2 RBM15B RBM19 RBM28 RBM33 RBSN RC3H1 RC3H2 RELCH RERE RETREG3 REV1 RFX1 RFX7 RGP1 RGS12 RIC1 RIMKLB RNASEH1 RNF10 RNF111 RNF144A RNF150 RNF168 RNF19B RNF214 RNF216 RNF24 RNF38 RNF4 RNF40 RNF44 ROBO2 RPAP1 RPL7L1 RPRD2 RPTOR RRP1B RSAD1 RTF1 RTL10 RTL6 RTN1 RTN4 RUBCN RUNDC1 RUSC1 RUSC2 RYBP SACS SAFB SAMD8 SANBR SAP130 SARM1 SART3 SBF2 SBK1 SBNO1 SCAF4 SCAI SCAP SCAPER SDAD1 SEC14L1 SEC16A SEC24B SEC24C SEC24D SEC31A SEL1L SEMA4C SEMA4F SENP5 SEPTIN3 SERTAD2 SETBP1 SETD1A SETD1B SETD2 SETD5 SETX SF1 SF3A1 SFXN3 SH2D3C SH3BP5 SH3BP5L SH3PXD2B SIK2 SIMC1 SIN3B SIPA1L3 SIRAL2 SKI SLC11A2 SLC12A6 SLC16A2 SLC22A23 SLC23A2 SLC25A25 SLC25A30 SLC25A51 SLC30A4 SLC35B4 SLC35C1 SLC35D4 SLC35E1 SLC35E2B SLC35E3 SLC35F1 SLC37A3 SLC38A1 SLC38A7 SLC43A2 SLC4A8 SLC67A2 SLC7A1 SLC7A6 SLC9B2 SLIT1 SLTM SLX4 SMARCA2 SMARCA4 SMARCC2 SMCR8 SMG1 SMG6 SMG7 SMPD3 SMPD4 SMURF1 SMYD4 SMYD5 SNAPC4 SNRK SNX19 SNX27 SNX29 SNX30 SOCS7 SON SORBS2 SOS1 SPECC1L SPEN SPIN1 SPIN3 SPIRE1 SPIRE2 SPPL3 SPTAN1 SRC SRCAP SREBF2 SRF SRGAP2 SRGAP2B SRGAP3 SRPK2 SRRM1 SRRM2 SRRM4 SS18L1 SSBP3 SSH1 SSH2 ST3GAL2 ST6GAL1 STAU1 STIM2 STK35 STK4 STK40 STOX2 STRADA STRIP1 STRN4 STX6 SUFU SUGP2 SUN1 SUPT5H SUPT6H SURF6 SUSD1 SYMPK SYNC SYNRG SZT2 TAB1 TAB3 TACC2 TADA2A TADA2B TAF1 TAF4 TAF5L TANC2 TAOK1 TASOR2 TATDN2 TBC1D10B TBC1D14 TBC1D16 TBC1D24 TBC1D25 TBC1D2B TBC1D30 TCAF1 TCERG1 TCF20 TCOF1 TDRKH TECPR1 TENT4A TENT4B TERF2 TET2 TET3 TGFBRAP1 TIMP2 TM9SF4 TMCC1 TMED8 TMEM121B TMEM127 TMEM131 TMEM167B TMEM181 TMEM185A TMEM201 TMEM213 TMEM245 TMEM43 TMEM63B TMEM81 TNFAIP1 TNKS TNPO2 TNRC18 TNRC6A TNRC6C TOP3A TOP3B TOR1B TP53BP1 TPR TRAF6 TRAK1 TRAPPC10 TRAPPC12 TRAPPC9 TRIM2 TRIM32 TRIM33 TRIM35 TRIM46 TRIM68 TRIO TRMT44 TRO TRRAP TSC1 TSC2 TSC22D1 TSC22D2 TSNARE1 TSPYL4 TSPYL5 TSSK2 TTC17 TTC3 TTC9 TTL TTLL12 TTLL5 TTYH3 TUB TUBGCP4 TUG1 TULP4 TXLNA UBA1 UBAP2 UBAP2L UBE2O UBE2Z UBE3B UBE4A UBE4B UBN1 UBP1 UBQLN1 UBQLN2 UBQLN4 UBR1 UBR2 UBR4 UBR5 UBTF UGGT1 ULK2 UNC13B UNC79 UNK UNKL UPF1 UPF2 URB1 URGCP USB1 USF3 USP19 USP20 USP21 USP22 USP24 USP30 USP31 USP34 USP35 USP42 USP48 USP49 USP7 USP9X UVRAG VAC14 VCPIP1 VHL VLDLR VPS13B VPS13C VPS18 VPS26B VPS39 VPS53 VTI1A WAC WASF1 WDFY3 WDR20 WDR37 WDR4 WDR44 WDR55 WDR59 WDR81 WDR82 WDTC1 WIZ WNK2 WNK3 WRNIP1 WWP2 XIAP XKR7 XPO6 XPO7 YEATS2 YLPM1 YTHDC2 YTHDF1 YWHAG YY1AP1 ZBTB17 ZBTB24 ZBTB25 ZBTB38 ZBTB40 ZBTB43 ZBTB44 ZBTB49 ZC3H11A ZC3H13 ZC3H18 ZC3H3 ZC3H4 ZC3H6 ZC3H7B ZCCHC14 ZCCHC2 ZDHHC18 ZDHHC5 ZDHHC7 ZFAT ZFC3H1 ZFP64 ZFP69B ZFTA ZFX ZFYVE1 ZFYVE26 ZFYVE27 ZFYVE9 ZKSCAN1 ZKSCAN3 ZMIZ1 ZMIZ2 ZMYM3 ZMYND11 ZMYND8 ZNF132 ZNF135 ZNF142 ZNF154 ZNF174 ZNF202 ZNF213 ZNF221 ZNF224 ZNF23 ZNF236 ZNF248 ZNF263 ZNF275 ZNF282 ZNF317 ZNF318 ZNF319 ZNF324 ZNF329 ZNF331 ZNF333 ZNF341 ZNF343 ZNF362 ZNF37A ZNF384 ZNF397 ZNF398 ZNF407 ZNF418 ZNF445 ZNF454 ZNF462 ZNF470 ZNF490 ZNF500 ZNF512B ZNF517 ZNF526 ZNF532 ZNF543 ZNF550 ZNF554 ZNF562 ZNF570 ZNF574 ZNF584 ZNF585B ZNF589 ZNF592 ZNF598 ZNF605 ZNF609 ZNF611 ZNF623 ZNF629 ZNF638 ZNF641 ZNF646 ZNF652 ZNF667 ZNF689 ZNF696 ZNF697 ZNF710 ZNF721 ZNF74 ZNF740 ZNF746 ZNF747 ZNF749 ZNF764 ZNF777 ZNF778 ZNF780B ZNF786 ZNF791 ZNF8 ZNF827 ZNF835 ZNF862 ZNRF1 ZRANB1 ZSCAN25 ZSCAN29 ZSCAN32 ZSWIM4 ZSWIM6 ZSWIM8 ZXDB ZXDC ZYG11B ZZEF1
Column: 12264_2021_770_MOESM4_ESM.xls-Overlap-Supplemental_Table_S3_P-value_and_FDR_of_each_gene_under_different_gene_ranking_conditions_and_lists_of_TriM_Top_TriM-only_Top-only_and_Overlap_genes
Caption: Supplementary file 4 (XLS 4802 KB)

Genes (1389): AARS2 ABCA3 ABCC1 ABCF1 ABCF2 ABHD2 ABI2 ABL1 ABL2 ACACA ACAD8 ACOX1 ACOX3 ACVR1 ACVR1B ADAM19 ADAR ADAT1 ADCY6 ADD1 ADD2 ADGRB3 ADGRL1 ADGRL3 ADNP ADO AFAP1 AFF4 AFTPH AGO2 AGO4 AGPAT1 AGRN AGTPBP1 AHDC1 AKAP1 AKAP13 AKAP17A AKAP8 AKAP9 ALKBH5 ALKBH8 AMBRA1 AMER1 AMER3 AMMECR1L AMOTL1 ANAPC1 ANK2 ANK3 ANKFY1 ANKIB1 ANKRD11 ANKRD12 ANKRD13B ANKRD13C ANKRD17 ANKRD27 ANKRD28 ANKS1A AP1B1 AP1G1 AP1M1 AP2A2 AP2B1 AP3D1 AP5Z1 APBA2 APC2 AREL1 ARFGAP1 ARFGEF1 ARHGAP1 ARHGAP21 ARHGAP35 ARHGAP39 ARHGEF11 ARHGEF12 ARHGEF18 ARHGEF2 ARHGEF7 ARID1A ARID1B ARIH1 ARIH2 ARK2C ARL10 ARMH4 ARSB ASAP1 ASAP2 ASH1L ASIC1 ASTN1 ASXL1 ASXL3 ATCAY ATF6B ATG14 ATG16L1 ATMIN ATN1 ATP13A1 ATP13A3 ATP8A2 ATP9A ATRN ATRX ATXN2 ATXN2L ATXN7 ATXN7L1 AVL9 AXIN1 AXIN2 B3GALT1 B4GALT5 BAHD1 BASP1 BAZ2A BBS1 BCL2L1 BCL7A BCL9 BCL9L BCOR BCORL1 BCR BDP1 BICD2 BICRA BICRAL BIRC6 BLTP1 BLTP2 BMPR2 BOD1L1 BPTF BRAF BRCC3 BRD1 BRD10 BRD2 BRD3 BRD4 BRF1 BRPF1 BRPF3 BRSK2 BSDC1 BTN2A1 BTRC C19orf44 C2CD3 C2CD5 C3orf70 C6orf89 CABIN1 CABLES2 CACNA1B CACNA1E CACTIN CADM4 CAMSAP1 CAMSAP2 CAND2 CAPN5 CARM1 CASP2 CASTOR2 CBFA2T2 CBL CBLL1 CBX4 CCAR2 CCDC120 CCDC137 CCDC186 CCDC43 CCDC6 CCDC93 CCDC97 CCSAP CCSER2 CD200 CDC42BPB CDK11A CDK12 CDK13 CDK19 CDK5R1 CDRT4 CELF1 CELF2 CELF3 CELF5 CELF6 CELSR2 CELSR3 CEP104 CEP170 CEP350 CEP68 CHAMP1 CHD2 CHD3 CHD6 CHD8 CHERP CHFR CHMP7 CIC CILK1 CIPC CIZ1 CKAP5 CLASP1 CLCN4 CLCN6 CLDN12 CLEC16A CLIP1 CLIP2 CLIP3 CLPB CLVS1 CMIP CMTM1 CMTR1 CNNM2 CNNM4 CNOT3 CNOT4 COA7 COG8 COLGALT1 COPA COPG1 CORO2B COX10 CPEB4 CPLANE1 CPSF7 CRACD CRAMP1 CREBBP CRTC3 CS CSK CSNK1D CSNK1E CSNK2A2 CSRNP2 CTBP1 CTC1 CTDP1 CTIF CTNND2 CUL7 CYB5D1 DAGLB DAPK1 DCAF5 DCLK1 DCP1A DCUN1D3 DDHD1 DDI2 DDX17 DDX42 DENND4A DENND5B DEPDC5 DFFB DGCR2 DGCR8 DGKD DGKI DHX16 DHX30 DHX33 DHX34 DHX37 DHX38 DIAPH1 DICER1 DIDO1 DIP2A DIP2B DIP2C DIRAS1 DIS3L2 DISP2 DIXDC1 DLG3 DLG5 DLGAP4 DMXL2 DNAAF9 DNAJB5 DNAJC11 DNAJC13 DNAJC14 DNMT1 DOCK4 DOP1A DOP1B DPH1 DPYSL2 DROSHA DSTYK DTX1 DTX3 DTX4 DUSP18 DVL3 DYNC1H1 DYRK1A DYRK2 EAF1 EARS2 EDC4 EDEM1 EDEM3 EFNA3 EFR3B EGLN1 EHBP1 EHMT1 EHMT2 EIF2AK4 EIF2B5 EIF4ENIF1 EIF4G1 EIF4G3 ELAVL3 ELFN2 ELL ELOVL6 ELP1 EMC1 EMSY ENOX1 EP300 EP400 EPG5 EPM2AIP1 EPS15L1 ERC1 ERCC3 ERCC6 ERCC6L2 ERGIC1 ERRFI1 ETV3 EXOC6B EXOC7 EXOC8 EXTL3 FAM110B FAM117B FAM120B FAM131B FAM13A FAM13B FAM161B FAM168A FAM168B FAM171A1 FAM193A FAM20B FAM222B FAM8A1 FASN FAXC FBRS FBRSL1 FBXL14 FBXL20 FBXO11 FBXO42 FBXO45 FBXO46 FBXW11 FBXW2 FEM1A FGD1 FGD4 FHIP1B FHIP2A FHOD3 FKBP15 FLII FNIP2 FOXJ2 FOXJ3 FOXK1 FOXK2 FOXO3 FOXRED2 FRMD4A FTO FXR2 FXYD6 FZR1 G6PD GABRA3 GABRB3 GABRG3 GAK GALNT8 GAPVD1 GARRE1 GATAD2B GBF1 GCC1 GCN1 GDI1 GGA1 GGA3 GID8 GIGYF2 GIT2 GLG1 GLYR1 GMEB1 GMEB2 GNA11 GNAO1 GNAQ GNB1 GNB4 GNE GNL1 GNPTAB GOLGA2 GOLGA3 GON4L GOPC GPAT4 GPATCH1 GPATCH2L GPATCH8 GPHN GPR107 GPR161 GPR173 GPRASP3 GRAMD4 GRB10 GRIK5 GRIP1 GRK3 GRK5 GRM5 GSDME GSE1 GSK3B GTF2A1 GTF2F1 GTF2IRD1 GTF3C1 GTF3C2 GTPBP1 GTPBP2 GTPBP3 GVQW3 GZF1 HAPSTR1 HCFC1 HDAC4 HEATR5B HECA HECTD1 HECTD3 HECTD4 HECW1 HECW2 HELZ HERC1 HERC2 HERC3 HGS HGSNAT HIP1 HIPK3 HIRA HIVEP1 HK1 HLCS HMGXB3 HNRNPUL2 HOOK3 HPS4 HS6ST1 HTT HUWE1 ICA1L ICE1 IFT140 IFT172 IGF1R IGF2R IGHMBP2 IKZF4 IL17RD INO80 INPP4A INPP5E INPP5F INSR INTS1 INTS3 IP6K1 IQCE IRF2BP2 IRF2BPL IRGQ IRS1 ITPKC JAKMIP2 JARID2 JMJD1C JMY JOSD1 JRK KANSL1 KANSL3 KAT14 KAT6A KAT6B KATNIP KCNA3 KCNQ2 KCTD10 KCTD7 KDM1B KDM2A KDM2B KDM4A KDM4B KDM5C KDM6A KDM6B KHDC4 KHSRP KIAA0232 KIAA0408 KIAA0753 KIAA1549 KIAA1549L KIDINS220 KIF1B KIF21A KIF21B KIF3B KIF3C KLF11 KLF3 KLF7 KLF8 KLHDC10 KLHL11 KLHL18 KLHL26 KLHL27 KLHL36 KLHL42 KMT2A KMT2C KMT2D KMT2E KPNA6 KSR1 L1CAM L2HGDH L3MBTL2 LARP1 LARP4B LASP1 LATS1 LCLAT1 LDB1 LETM1 LETMD1 LHFPL4 LONP2 LPGAT1 LPIN2 LRIG2 LRP8 LRRC20 LRRC37B LRRC47 LRRFIP1 LRRTM2 LSG1 LSM14B LZTR1 MACF1 MAGI2 MAGI3 MANEAL MAP1B MAP1S MAP2 MAP3K13 MAP3K3 MAP3K4 MAPK7 MAPKBP1 MAPRE2 MAPT MARCHF4 MARCHF6 MARK1 MARK2 MARK4 MARS2 MAST2 MAU2 MBD1 MBD5 MBTPS1 MCM3AP MECP2 MED1 MED12 MED13 MED13L MED15 MED24 MED26 MEGF8 MEGF9 MEN1 MFHAS1 MFN2 MGA MGAT3 MGAT5 MGRN1 MIA3 MICAL3 MIDEAS MIDN MIEF1 MIER2 MLLT1 MLXIP MMP16 MMS19 MNT MOB3A MOGS MON1B MON2 MORC2 MPRIP MRTFA MSL1 MSMP MTCL3 MTF1 MTG2 MTHFD1L MTHFR MTMR12 MTMR3 MTMR4 MTMR9 MTOR MTSS1 MTUS2 MVB12B MXD1 MYH10 MYO18A MYO9A MYSM1 MYT1L N4BP1 NAA25 NAA30 NAIF1 NALF1 NAV1 NAV3 NAXD NBEA NBPF1 NCAM1 NCAN NCK2 NCKAP5L NCLN NCOA1 NCOA2 NCOA3 NCOA6 NCOR1 NDST1 NDST2 NEDD4L NEU3 NEURL4 NEXMIF NF1 NF2 NFRKB NFX1 NHSL3 NIN NIPBL NLGN2 NLGN3 NMNAT2 NNT NOL4 NOL4L NOL6 NOL9 NOLC1 NOM1 NOP14 NOP2 NOP9 NOVA2 NPEPPS NPR2 NR2C2 NRDE2 NRXN1 NSD1 NSD3 NSG2 NSMAF NSUN2 NTRK3 NUDT3 NUMA1 NUMB NUP214 NXF1 NYAP1 NYAP2 OGA OGT ORMDL3 OSBP OTUD1 OTUD4 PACS1 PAFAH1B1 PAK5 PANK4 PARP6 PATL1 PCDHA2 PCDHA4 PCDHB10 PCDHB12 PCDHB14 PCDHB16 PCDHB2 PCDHB3 PCDHB6 PCDHGA2 PCF11 PCGF3 PCNX1 PCNX3 PCSK7 PCYOX1 PCYT1B PDCD11 PDE12 PDE4D PDE4DIP PDP2 PDPK1 PDXDC1 PDZD8 PELP1 PEX26 PEX5 PFAS PGS1 PHACTR4 PHAX PHC1 PHC3 PHF12 PHF13 PHF2 PHF20 PHF21A PHKA2 PHRF1 PI4KB PIAS4 PIGG PIK3C2B PIK3CD PIK3R2 PIKFYVE PIP4K2B PLCG1 PLCL2 PLEKHA5 PLEKHM3 PLPP6 PLXNA1 PLXNA2 PLXNA3 PML PMS2 PNMA1 POFUT4 POGK POGZ POLG POLR1A POLR3A POLR3E POM121 POM121C POMK PPIL2 PPM1F PPP1R10 PPP1R12A PPP1R9A PPP2R5D PPP6R2 PPRC1 PRDM10 PRDM2 PRDM4 PREP PRKAR2B PROSER1 PRPF40B PRPF8 PRR12 PRR14L PRR3 PRRC2A PRRG3 PTGFRN PTGIS PTPN1 PTPN23 PTPRD PTPRF PTPRS PUM1 PUM2 PVR PWWP3A PXMP4 PYGB PYGO2 QRICH1 R3HDM2 RAB11B RAB2B RAB35 RAB39B RAB3D RAB9B RABEP1 RABGAP1 RABGAP1L RABGEF1 RAD54L2 RAI1 RALGAPA1 RALGAPA2 RALGAPB RALGDS RALGPS1 RANBP10 RANBP2 RANBP3 RANBP9 RAPGEF1 RAPGEF2 RAPH1 RASA1 RASAL2 RBFOX2 RBM15B RBM19 RBM28 RBM33 RBSN RC3H1 RC3H2 RELCH RERE RETREG3 REV1 RFX1 RFX7 RGP1 RGS12 RIC1 RIMKLB RNASEH1 RNF10 RNF111 RNF144A RNF150 RNF168 RNF19B RNF214 RNF216 RNF24 RNF38 RNF4 RNF40 RNF44 ROBO2 RPAP1 RPL7L1 RPRD2 RPTOR RRP1B RSAD1 RTF1 RTL10 RTL6 RTN1 RTN4 RUBCN RUNDC1 RUSC1 RUSC2 RYBP SACS SAFB SAMD8 SANBR SAP130 SARM1 SART3 SBF2 SBK1 SBNO1 SCAF4 SCAI SCAP SCAPER SDAD1 SEC14L1 SEC16A SEC24B SEC24C SEC24D SEC31A SEL1L SEMA4C SEMA4F SENP5 SEPTIN3 SERTAD2 SETBP1 SETD1A SETD1B SETD2 SETD5 SETX SF1 SF3A1 SFXN3 SH2D3C SH3BP5 SH3BP5L SH3PXD2B SIK2 SIMC1 SIN3B SIPA1L3 SIRAL2 SKI SLC11A2 SLC12A6 SLC16A2 SLC22A23 SLC23A2 SLC25A25 SLC25A30 SLC25A51 SLC30A4 SLC35B4 SLC35C1 SLC35D4 SLC35E1 SLC35E2B SLC35E3 SLC35F1 SLC37A3 SLC38A1 SLC38A7 SLC43A2 SLC4A8 SLC67A2 SLC7A1 SLC7A6 SLC9B2 SLIT1 SLTM SLX4 SMARCA2 SMARCA4 SMARCC2 SMCR8 SMG1 SMG6 SMG7 SMPD3 SMPD4 SMURF1 SMYD4 SMYD5 SNAPC4 SNRK SNX19 SNX27 SNX29 SNX30 SOCS7 SON SORBS2 SOS1 SPECC1L SPEN SPIN1 SPIN3 SPIRE1 SPIRE2 SPPL3 SPTAN1 SRC SRCAP SREBF2 SRF SRGAP2 SRGAP2B SRGAP3 SRPK2 SRRM1 SRRM2 SRRM4 SS18L1 SSBP3 SSH1 SSH2 ST3GAL2 ST6GAL1 STAU1 STIM2 STK35 STK4 STK40 STOX2 STRADA STRIP1 STRN4 STX6 SUFU SUGP2 SUN1 SUPT5H SUPT6H SURF6 SUSD1 SYMPK SYNC SYNRG SZT2 TAB1 TAB3 TACC2 TADA2A TADA2B TAF1 TAF4 TAF5L TANC2 TAOK1 TASOR2 TATDN2 TBC1D10B TBC1D14 TBC1D16 TBC1D24 TBC1D25 TBC1D2B TBC1D30 TCAF1 TCERG1 TCF20 TCOF1 TDRKH TECPR1 TENT4A TENT4B TERF2 TET2 TET3 TGFBRAP1 TIMP2 TM9SF4 TMCC1 TMED8 TMEM121B TMEM127 TMEM131 TMEM167B TMEM181 TMEM185A TMEM201 TMEM213 TMEM245 TMEM43 TMEM63B TMEM81 TNFAIP1 TNKS TNPO2 TNRC18 TNRC6A TNRC6C TOP3A TOP3B TOR1B TP53BP1 TPR TRAF6 TRAK1 TRAPPC10 TRAPPC12 TRAPPC9 TRIM2 TRIM32 TRIM33 TRIM35 TRIM46 TRIM68 TRIO TRMT44 TRO TRRAP TSC1 TSC2 TSC22D1 TSC22D2 TSNARE1 TSPYL4 TSPYL5 TSSK2 TTC17 TTC3 TTC9 TTL TTLL12 TTLL5 TTYH3 TUB TUBGCP4 TUG1 TULP4 TXLNA UBA1 UBAP2 UBAP2L UBE2O UBE2Z UBE3B UBE4A UBE4B UBN1 UBP1 UBQLN1 UBQLN2 UBQLN4 UBR1 UBR2 UBR4 UBR5 UBTF UGGT1 ULK2 UNC13B UNC79 UNK UNKL UPF1 UPF2 URB1 URGCP USB1 USF3 USP19 USP20 USP21 USP22 USP24 USP30 USP31 USP34 USP35 USP42 USP48 USP49 USP7 USP9X UVRAG VAC14 VCPIP1 VHL VLDLR VPS13B VPS13C VPS18 VPS26B VPS39 VPS53 VTI1A WAC WASF1 WDFY3 WDR20 WDR37 WDR4 WDR44 WDR55 WDR59 WDR81 WDR82 WDTC1 WIZ WNK2 WNK3 WRNIP1 WWP2 XIAP XKR7 XPO6 XPO7 YEATS2 YLPM1 YTHDC2 YTHDF1 YWHAG YY1AP1 ZBTB17 ZBTB24 ZBTB25 ZBTB38 ZBTB40 ZBTB43 ZBTB44 ZBTB49 ZC3H11A ZC3H13 ZC3H18 ZC3H3 ZC3H4 ZC3H6 ZC3H7B ZCCHC14 ZCCHC2 ZDHHC18 ZDHHC5 ZDHHC7 ZFAT ZFC3H1 ZFP64 ZFP69B ZFTA ZFX ZFYVE1 ZFYVE26 ZFYVE27 ZFYVE9 ZKSCAN1 ZKSCAN3 ZMIZ1 ZMIZ2 ZMYM3 ZMYND11 ZMYND8 ZNF132 ZNF135 ZNF142 ZNF154 ZNF174 ZNF202 ZNF213 ZNF221 ZNF224 ZNF23 ZNF236 ZNF248 ZNF263 ZNF275 ZNF282 ZNF317 ZNF318 ZNF319 ZNF324 ZNF329 ZNF331 ZNF333 ZNF341 ZNF343 ZNF362 ZNF37A ZNF384 ZNF397 ZNF398 ZNF407 ZNF418 ZNF445 ZNF454 ZNF462 ZNF470 ZNF490 ZNF500 ZNF512B ZNF517 ZNF526 ZNF532 ZNF543 ZNF550 ZNF554 ZNF562 ZNF570 ZNF574 ZNF584 ZNF585B ZNF589 ZNF592 ZNF598 ZNF605 ZNF609 ZNF611 ZNF623 ZNF629 ZNF638 ZNF641 ZNF646 ZNF652 ZNF667 ZNF689 ZNF696 ZNF697 ZNF710 ZNF721 ZNF74 ZNF740 ZNF746 ZNF747 ZNF749 ZNF764 ZNF777 ZNF778 ZNF780B ZNF786 ZNF791 ZNF8 ZNF827 ZNF835 ZNF862 ZNRF1 ZRANB1 ZSCAN25 ZSCAN29 ZSCAN32 ZSWIM4 ZSWIM6 ZSWIM8 ZXDB ZXDC ZYG11B ZZEF1
Column: 12264_2021_770_MOESM4_ESM.xls-Overlap-Unnamed_1
Caption: Supplementary file 4 (XLS 4802 KB)

Genes (32): CDH11 CDH3 CDH4 CDH6 CELSR2 CELSR3 CLSTN2 DCHS1 FAT3 FAT4 PCDH1 PCDH10 PCDH11X PCDH17 PCDH19 PCDHA1 PCDHA13 PCDHA2 PCDHA3 PCDHA4 PCDHA5 PCDHB10 PCDHB12 PCDHB14 PCDHB16 PCDHB2 PCDHB3 PCDHB4 PCDHB6 PCDHB7 PCDHGC4 PCDHGC5
Column: 12264_2021_770_MOESM7_ESM.xls-TriM-Cadherins-Supplemental_Table_S6_List_of_TriM-_and_TriN-cadherins; 12264_2021_770_MOESM7_ESM.xls-TriM-Cadherins-Unnamed_1
Caption: Supplementary file 7 (XLS 37 KB)

Genes (19): CDH10 CDH15 CDH18 CDH2 CDH20 CDH22 CDH5 CDH7 CDH8 CDH9 CDHR1 CLSTN3 FAT1 FAT2 PCDH12 PCDH18 PCDH20 PCDH9 PCDHGC3
Column: 12264_2021_770_MOESM7_ESM.xls-TriN-Cadherins-Supplemental_Table_S6_List_of_TriM-_and_TriN-cadherins; 12264_2021_770_MOESM7_ESM.xls-TriN-Cadherins-Unnamed_1
Caption: Supplementary file 7 (XLS 37 KB)

Genes (513): ABCC5 ABI2 ABR ACHE ACTB ADA ADCY3 ADCY5 ADGRV1 ADNP ADSL AFF2 AGAP2 AGO1 AGO2 AGO4 AHDC1 AHI1 AHNAK AHNAK2 AKAP9 AKR1C2 ALDH5A1 AMT ANK2 ANK3 ANKRD11 ANXA1 AP2S1 APBB1 APH1A ARHGEF9 ARID1B ARX ASAP2 ASH1L ASTN2 ASXL3 ATIC ATP10A ATP1B1 ATP2B2 ATRX AUTS2 BAZ2B BCKDK BCL11A BICRA BIRC6 BLTP2 BRAF BRF2 BRSK2 BRWD1 BTAF1 C2orf42 CACNA1A CACNA1C CACNA1E CACNA1H CACNA2D3 CACNB2 CAPRIN1 CASK CBX4 CC2D1A CCNG1 CCT4 CD151 CDC42BPB CDH13 CDK13 CDK8 CDKL5 CELF4 CEP41 CGNL1 CHAMP1 CHD2 CHD3 CHD7 CHD8 CHKB CHMP1A CIB2 CIC CLASP1 CNKSR2 CNOT1 CNOT3 CNR1 CNTN4 CNTN6 CNTNAP2 CNTNAP4 COLEC12 CORO1A CPEB4 CREBBP CSDE1 CSNK2A1 CSTF2T CTCF CTNNB1 CTNND2 CTTNBP2 CUL3 CUL7 CUX1 CYFIP1 DCC DDHD2 DDX3X DEAF1 DENND4A DENR DHCR7 DIP2A DIP2C DIS3L2 DIXDC1 DLG2 DLG4 DLGAP1 DLL1 DMPK DNMT3A DOCK7 DPP10 DPYSL2 DSCAM DST DYNC1H1 DYRK1A EBF3 EFR3A EHMT1 EIF3F EIF3G ELAVL3 ELP4 EMSY EP300 EP400 EPHB1 EPHB2 ERBIN ETFB FAM8A1 FAM91A1 FARP1 FAT3 FBXO11 FGFR1 FMR1 FOXG1 FOXP1 FOXP2 GABBR2 GABRB2 GABRB3 GABRG3 GALNT10 GALNT18 GAPVD1 GFAP GGNBP2 GIGYF1 GIGYF2 GLRA2 GNAI1 GNAS GON4L GPC4 GPHN GRIA1 GRIA2 GRID1 GRIK2 GRIK5 GRIN1 GRIN2A GRIN2B GRIP1 GSE1 HCN1 HDAC4 HDLBP HECTD4 HECW2 HERC1 HERC2 HIVEP2 HIVEP3 HMGN1 HNRNPH2 HNRNPU HRAS ICA1 ILF2 INTS6 IQSEC2 IRF2BPL JARID2 KANSL1 KAT2B KAT6A KCNA6 KCNB1 KCNJ10 KCNMA1 KCNQ2 KCNQ3 KCNS3 KDM3B KDM4C KDM5B KDM5C KDM6A KDM6B KIAA0232 KIAA1586 KIRREL3 KMT2A KMT2C KMT2E KMT5B KRABD3 KRAS L1CAM LAMB1 LAMB2 LDB1 LEO1 LMTK3 LRP1 LRRC4C LTN1 LZTR1 MACROD2 MAP1A MAP2K1 MAP2K2 MBD5 MBOAT7 MECP2 MED13 MED13L MEF2C MEGF11 MEIS2 MET MIB1 MKX MPHOSPH8 MSL3 MTHFS MTMR12 MTOR MYH10 MYH9 MYO1E MYO5A MYO9B MYT1L NAA15 NACC1 NAPRT NAV2 NAXD NBEA NCKAP1 NCOA1 NCOR1 NEXMIF NF1 NFE2L3 NFIA NFIX NFKBIL1 NINL NIPBL NLGN1 NLGN2 NLGN3 NLGN4X NLRX1 NR2F1 NR3C2 NR4A2 NRAS NRXN1 NRXN2 NRXN3 NSD1 NSD2 NTNG1 NUAK1 NUDCD2 NUP133 NUP155 OBSCN OCRL OPHN1 OSER1 OTUD7A P2RX5 P4HA2 PACS1 PACS2 PAK2 PAX6 PCCB PCDH11X PCDH19 PCDHA13 PCOLCE PCYT1A PER2 PHB1 PHF12 PHF2 PHF21A PHF3 PHIP PHRF1 PIK3R2 PLCB1 PLEKHA8 PLXNA4 PLXNB1 POGZ POLRMT POMGNT1 PPM1D PPP1CB PPP1R15B PPP1R9B PPP2R5D PPP5C PREX1 PRICKLE1 PRICKLE2 PRKAR1B PRKCA PRKCB PRKD1 PRKD2 PRKDC PRKN PRODH PRPF39 PRR12 PSMD12 PSME4 PTEN PTGES PTGFRN PTK7 PTPN11 QRICH1 RAB2A RAB43 RAF1 RAI1 RALGAPB RBFOX1 RBM27 RELN RERE RFX3 RGL1 RGMA RIC1 RIMS1 RIT1 RNF38 RNPEPL1 RO60 ROBO2 RORB RPS10 RPS6KA3 SAE1 SASH1 SATB1 SBF1 SCAF4 SCN1A SCN2A SCN8A SCP2 SEMA5A SET SETBP1 SETD1A SETD2 SETD5 SETX SGSM3 SHANK1 SHANK2 SHANK3 SHOC2 SIN3A SKI SLC12A5 SLC1A2 SLC25A39 SLC35B1 SLC38A10 SLC6A1 SLC6A13 SLC7A5 SLC9A6 SLCO1C1 SLITRK5 SLX4 SMAD4 SMARCA2 SMARCA4 SMARCC2 SNX5 SON SORCS3 SOS1 SOS2 SOX5 SPARCL1 SPAST SPATA13 SPEN SRCAP SRGAP3 SRPRA SRSF11 ST8SIA2 STK36 STXBP1 STXBP5 SUPT16H SYN1 SYNE1 SYNGAP1 TAF1 TAF6 TANC2 TAOK1 TAOK2 TAOK3 TBC1D23 TBCK TBL1XR1 TBR1 TCF20 TCF3 TCF4 TCF7L2 TEK TENM2 TERF2 TET2 THSD7A TLK2 TM9SF4 TMEM94 TMLHE TNRC6B TRAF7 TRAPPC9 TRIM17 TRIM23 TRIO TRIP12 TRRAP TSC1 TSC2 TSHZ3 TSNARE1 TSPAN17 TTLL5 TUBGCP4 UBE3A UBE3C UBR1 UBR3 UBR4 UBR5 UIMC1 UNC79 UNC80 UPF3B USP15 USP7 USP9X VCP VEZF1 VPS13B WAC WDFY3 WWOX ZC3H4 ZFYVE26 ZMIZ1 ZMYM2 ZMYND11 ZMYND8 ZNF292 ZNF462 ZNF555 ZNF559 ZNF594 ZNF804A
Column: 12264_2021_770_MOESM6_ESM.xls-cASDs-Supplemental_Table_S5_Lists_of_cASDs_True_negative_genes_EWML_genes_and_DAWN_genes
Caption: Supplementary file 6 (XLS 655 KB)

Paper: PMC8783018 (part 5 of 9)
